Gene lists read by software from the paper's tables and supplementary files (Rummagene). Names were converted to human gene symbols, whatever the organism studied; row order is not kept.

Genes (160): ABCA2, ABCC1, ABCC2, ACSL6, AKAP13, AKT1, ALOX5AP, ANKFY1, ANKRD11, ARAP1, ARHGAP26, ARHGAP27, ARHGEF17, ATAT1, ATP11A, ATP6V0E1, AVPR1B, BAHCC1, BDH1, BMF, C10orf105, CAMTA1, CCDC88B, CCND3, CCR7, CDCP2, CDK3, CHERP, CHLSN, CLPB, CMTM7, COMT, CSRNP1, CTIF, CTNNBIP1, CUX1, DAPP1, DAZAP1, DLG4, DPF1, DTX1, EPHB3, EPN2, ETV1, EZH1, FBLN2, FBXL18, FLI1, GDPD3, GET4, GPR65, GPSM1, HBEGF, HEXIM1, HOXB3, HRH1, HTT, IRF5, ITPK1, JAZF1, KCNQ1, KDM4B, KIAA1549L, KSR1, LDB2, LOC728743, LPAR3, LRIG1, LRP8, LRRC8D, LRRFIP1, LRRK1, LYSMD1, LZTS2, M1AP, MAD1L1, MATK, MBP, MEFV, MIDEAS, MINK1, MRPL12, MRPL24, MS4A1, MYO1C, NCOA4, NCOR2, NCR1, NEURL1, NFIA, NUP62, PACS2, PALM, PAQR7, PARP1, PARP12, PDLIM7, PFKFB4, PHRF1, PIK3CD, PIK3R5, PIP5K1C, PPP1R12C, PPP1R9B, PRDM16, PRPF8, PTDSS1, PTP4A3, RNF216, RUNX1, RUNX3, S100A4, S100A6, S100A9, SCARF1, SEC31B, SECTM1, SFSWAP, SLC29A1, SLC43A3, SLC5A10, SLC66A1, SLC9A1, SLFNL1, SLIT1, SMARCD2, SNED1, SORL1, SPACA9, SRF, SRL, STIMATE, SULT1C2, SYNJ2, TAL1, TCF3, TECPR1, TENT5B, TESPA1, TG, TGFBR3, TMEM184A, TMEM201, TMEM222, TMEM53, TMTC2, TNRC18, TRIM15, TRPV1, TSPAN14, TTLL10, TUBGCP4, USP4, VDAC1, VTI1A, ZBTB16, ZC3H3, ZFPM1, ZMIZ1, ZNF267
Column: 41467_2017_1297_MOESM16_ESM.xlsx-STable9A-Unnamed_3
Caption: as pathway enrichment analyses. These analyses were based on the 243 CpGs (Supplementary Data **13**)  Supplementary Data 13

Genes (42): ABCC2, ABLIM1, ADK, AKAP13, ANKRD11, ANKS1A, ARHGAP26, ATAT1, BPGM, CAMTA1, CDCP2, DAPP1, DAZAP1, DLG4, EPHB3, FSD1, HRH1, JAZF1, KDM4B, KIAA1549L, LPAR3, LRRK1, LYRM4, LZTS2, MEFV, PHRF1, PRPF8, RAB32, RBPJ, RPL37, SCARF1, SLC5A10, SLC66A1, SPARC, SRL, SULT1C2, TCEANC2, TNR, TRIM15, VDAC1, ZC3H3, ZFHX3
Column: 41467_2017_1297_MOESM7_ESM.xlsx-STable2A-Unnamed_3
Caption: 53 CpGs were associated with eGFR at the pre-specified significance threshold (1e-5) (Supplementary Data **4**)  Supplementary Data 4

Genes (7): EXOSC9, JAZF1, MIDEAS, POC1B, SAMD14, ZBTB4, ZNF165
Column: 41467_2017_1297_MOESM5_ESM.xlsx-STable1B-Unnamed_3
Caption: multivariable-adjusted analyses (Supplementary Data 1), 11 CpGs were associated with prevalent CKD (Supplementary Data **2**)  Supplementary Data 2

Genes (27): ANKRD11, C21orf58, CNEP1R1, CUX1, ELMO1, EXOC3, FAM81A, GALNT2, GALNT9, IQSEC1, JARID2, LMNTD1, LRRFIP1, MCM2, NPHP4, PEX11G, PRKAG2, PTPRN2, STK24, SYNPO2, TCF3, TP53BP2, TYSND1, VPS52, WDR46, ZFP36L1, ZIK1
Column: 41467_2017_1297_MOESM15_ESM.xlsx-STable8-Unnamed_3
Caption: one or more traits after correction for multiple testing (P < 1.6e-03, Supplementary Data **12**)  Supplementary Data 12

Genes (8): CSK, DAPP1, KIAA1549L, MED24, MEFV, ODF2, PER3, RPS6KA2
Column: 41467_2017_1297_MOESM8_ESM.xlsx-STable2B-Unnamed_3
Caption: at 137 CpGs were associated with eGFR at the pre-specified discovery P-value threshold of 1e-**5**  Supplementary Data 5

Genes (45): AKAP13, ALOX5AP, ANKRD11, ARHGAP27, ATP6V0E1, BMF, CCR7, CDCP2, CDK3, CHLSN, CLPB, CSRNP1, DPF1, DTX1, HEXIM1, HRH1, HTT, KSR1, MEFV, MIDEAS, MINK1, MS4A1, NCOA4, NCOR2, NFIA, PAQR7, PHRF1, PIK3R5, PPP1R9B, PTDSS1, RUNX3, SLC29A1, SNED1, SORL1, SULT1C2, TCF3, TENT5B, TESPA1, TMEM222, TRIM15, VDAC1, VTI1A, ZFPM1, ZMIZ1, ZNF267
Column: 41467_2017_1297_MOESM19_ESM.xlsx-STable10-Unnamed_17
Caption: First, we evaluated whether eGFR-associated CpG sites preferentially mapped into binding sites of **16**  Supplementary Data 16

Genes (12): ANKRD11, BAHCC1, CSRNP1, DAZAP1, JAZF1, KIAA1549L, LDB2, LRP8, LRRFIP1, PRPF8, PTP4A3, TNRC18
Column: 41467_2017_1297_MOESM13_ESM.xlsx-STable6-Unnamed_4; 41467_2017_1297_MOESM10_ESM.xlsx-STable3-Unnamed_4
Caption: on chromosome 19 and cg19942083 between PTPN6 and PHB2 on chromosome 12; Supplementary Data **10**  Supplementary Data 10

Genes (81): AHRR, AIRE, ARRB1, AVPR1B, BAHCC1, BCOR, CCDC150, CENPM, CRTC2, CSRNP1, CYP4F3, DUS1L, EEF2, FBLN2, FBXW11, GMDS, GNAS, GPR55, GPX1, H3-5, HDAC6, HLA-B, HMGA1, HSP90AB1, HTT, ITPKB, JADE2, JAZF1, LOC728743, LRP5, LRP8, LRRFIP1, MEST, MFHAS1, MIDEAS, MTURN, MYL5, NCOA4, NOTCH1, NT5DC1, OAZ1, PALM, PARP1, PATZ1, PCDHB14, PCDHB16, PEDS1-UBE2V1, PPP1R9B, PRKDC, PRR3, PTP4A3, RARA, RFX5, RGS10, RPTOR, SECTM1, SHANK3, SHC2, SKI, SLC43A3, SLFNL1, SPACA9, SPATS2L, ST3GAL3, ST3GAL5, SYN1, TAP1, TENT5B, TG, TMEM11, TNRC18, TRAF5, TRIM26, TSPAN4, TSSC4, UNC45A, XKR6, ZMIZ1, ZNF423, ZNF75D, ZSWIM8
Column: 41467_2017_1297_MOESM4_ESM.xlsx-STable1A-Unnamed_3
Caption: In the ARIC study, methylation levels at **1**  Supplementary Data 1

Genes (7): ANXA11, APOBEC3B, DERA, EXOC6, PACS2, SGO1, TCF3
Column: 41467_2017_1297_MOESM9_ESM.xlsx-STable2C-Unnamed_3
Caption: CpGs were associated with eGFR at the pre-specified significance threshold (1e-5) (Supplementary Data 4), 1**6**  Supplementary Data 6

Genes (22): B3GNT8, BHLHA15, BTBD2, DCAF8, FBRSL1, MAEA, NFATC2, NPBWR2, PACS2, PDCD2, PREP, PRPF39, PTK2B, STARD3, TBC1D14, TOLLIP, TRAPPC12, TRIM27, VGLL4, VPS53, XRCC3, ZNF764
Column: 41467_2017_1297_MOESM18_ESM.xlsx-STable9C-Unnamed_3
Caption: statistical power. The CpGs that showed suggestive association with CKD and iCKD (Supplementary Datas 14–**15**)  Supplementary Data 15

Genes (17): ACTR3C, ALOX12B, CD7, CUEDC2, FBRSL1, INPP5A, KIR3DL2, LGI1, MAML3, PPP3R1, PTK2B, RBM3, SH3TC1, SMAD3, STARD3, TBC1D14, ZBTB46
Column: 41467_2017_1297_MOESM6_ESM.xlsx-STable1C-Unnamed_3
Caption: In the ARIC study, methylation levels at 1**3**  Supplementary Data 3

Genes (12): ANKRD11, BAHCC1, CSRNP1, DAZAP1, JAZF1, LDB2, LRP8, LRRFIP1, PRPF8, PTP4A3, SLC66A1, TNRC18
Column: 41467_2017_1297_MOESM11_ESM.xlsx-STable4-Unnamed_2
Caption: In total, 19 unique CpGs were replicated: 1**8**  Supplementary Data 8

Genes (35): BAHCC1, BDH1, CHLSN, CSK, DAPP1, DRG1, EMC1, FAM168A, FRMD4A, GINS3, IRAK3, JAZF1, KIAA1549L, KLF11, LRP5, MAP3K1, MBP, MED24, MEFV, MRPL12, ODF2, PACS2, PER3, PITPNM2, PTP4A3, RPS6KA2, SBNO2, SEC31B, SFSWAP, SLC66A1, SPACA9, TRPV1, TUBGCP4, WFS1, ZFHX3
Column: 41467_2017_1297_MOESM17_ESM.xlsx-STable9B-Unnamed_3
Caption: statistical power. The CpGs that showed suggestive association with CKD and iCKD (Supplementary Datas **14**)  Supplementary Data 14

Paper: PMC5668367
